Source: Rummagene, which extracts columns of genes from supplementary tables. Genes are given as human symbols even where the study used another organism, and not in the table's order.

Genes (187): ABCA12 ADAD1 ADAM17 AGPAT5 AP3B1 ARHGAP21 ARK2C ARL4A ARL8A ASAH2 ATP11A ATXN1 BAIAP3 BCL7A BCLAF1 BMP2 BMPR2 BRD4 BTBD3 CAPZB CASZ1 CCDC71L CD177 CD180 CDC73 CDK12 CELF6 CHD7 CHRDL1 CNNM2 CNOT6L CPA4 CRMP1 CSNK1G3 CSRNP3 CTNND1 CUL2 DDX19A DDX19B DENND5B DGKH DLGAP4 DNAJC5 DOK6 DPYSL5 DRC5 DSTYK EBPL EGFLAM ENTPD7 FAM204A FAT3 FBN1 FBXO41 FBXO45 FOXK1 FXR2 G3BP1 GABRB2 GAS7 GATAD2A GGA1 GIGYF1 GLUD2 GPC4 GRIN2B HACD2 HIPK3 HSPA13 IGDCC3 IPO5 JDP2 KCNS2 KCTD11 KDM5A KHNYN KIF2A KIF5A KLF12 KPNA4 KRIT1 L1CAM LARP4B LBH LHX9 MAP2K6 MBD5 MFSD2A MGAT3 MLST8 MON2 MSL1 MTSS2 NAA15 NBEAL1 NCKAP1 NET1 NNMT NPNT NTPCR NUFIP2 NUMBL OLA1 ONECUT2 PABPN1 PAPPA PAX2 PAX5 PCDHB16 PDE5A PDHB PEA15 PHAF1 PHB1 PHB2 PLAA PMF1-BGLAP PPFIA4 PRELP PRKACB PRKCA PRP4K PRR12 PRR7 PRUNE2 PTBP2 PTGR2 PTPN9 RAB6B RBPMS RGMB RGP1 RIOX2 RNF214 RNF216 RPE RTL5 SEC63 SHLD1 SLC35A1 SLC43A2 SLC44A1 SLC8A1 SLF2 SMAD2 SMAD6 SMARCAD1 SMNDC1 SMYD1 SOX17 SOX4 SP1 SPRING1 SRSF4 SSR1 SYNGAP1 SYTL4 TADA2A TAF13 TCF7L1 TGFBI TLN2 TOB2 TOPBP1 TOR3A TRIM33 TSPAN5 TTC7A UNC45B UNC5D VAMP7 VANGL2 VAPA VHL VSX2 WAPL WDR82 WIPF2 YARS2 ZBTB20 ZBTB35 ZBTB39 ZC3H10 ZDHHC18 ZDHHC5 ZNF281 ZZZ3
Column: OncolRes-32-44085-s001.xlsx-TargetScanHuman_8_0-Table_S1_MiR-329-3p_predicted_targets

Paper: PMC10874473
